Source: Rummagene, which extracts columns of genes from supplementary tables. Genes are given as human symbols even where the study used another organism, and not in the table's order.

Genes (30): ABHD2 AK2 AMZ2 ASIC2 CLDN6 CLEC16A CSMD1 DMRTB1 FAM169A FASLG FNDC3B FRMPD1 GRID1 HTR1E IFI30 LPL MEAK7 PLA2G3 PLEKHG3 PLEKHG7 PLSCR1 POMC SEMA3F SIGLECL1 SLC9A8 SOX7 TSLIG3A VPS26C XPO1 ZFAT
Column: v1.xml-Table_1-Nearest_gene

Genes (17): ABHD2 ASIC2 BANK1 CSMD1 DENND2B DMRTB1 FNDC3B GRID1 GRIK4 LHFPL3 LPL MEAK7 NXN PLSCR1 PRKAG2 TSLIG3A VDR
Column: v1.xml-Table_1-Genes_in_locus

Genes (27): ABCA13 AKAP3 BNIP2 CD180 CNTN6 COL22A1 DRD5 FBLIM1 FLNB HS6ST1 INKA2 KRTAP8-1 NAPG NRDE2 PRMT8 RAP2A SHROOM3 SIPA1L3 SIX6 SLC22A13 SLC35F4 SLC9A2 SPRY4 TGS1 TMCO5A TMEM252 TOX3
Column: v1.xml-Table_2-Nearest_gene

Genes (12): ABCA13 ARMH4 COL22A1 FBLIM1 FLNB HNF4A INKA2 KRTAP8-1 NRDE2 SHROOM3 SIPA1L3 SLC9A2
Column: v1.xml-Table_2-Genes_inlocus

Paper: PMC5626933
